Gene lists read by software from the paper's tables and supplementary files (Rummagene). Names were converted to human gene symbols, whatever the organism studied; row order is not kept.

Genes (1278): A3GALT2 A4GNT AADAC AADACL2 AAMDC ABCA10 ABCA13 ABCA6 ABCA8 ABCA9 ABCC12 ABCC2 ABCG2 ABHD16B ABLIM2 ABTB1 ACACB ACBD7 ACOXL ACSBG2 ACSF3 ACSM1 ACSM2A ACSM4 ADAM20 ADAM8 ADAM9 ADAMTS17 ADGRD2 ADGRE2 ADGRF4 ADGRG7 ADGRL4 ADPRHL1 ADRA2B AFF3 AGAP6 AGBL1 AGBL2 AHNAK2 AIF1 AKR1B10 AKR1B15 AKR1C3 AKR1E2 ALDH16A1 ALDH1B1 ALDH1L2 AMPD1 ANGPTL5 ANKDD1B ANKRD22 ANKRD27 ANKRD30A ANKRD30B ANKRD31 ANKRD33 ANKRD36 ANXA2 ANXA5 AOPEP AOX1 APIP APLF APOBEC1 APOBEC3B APOC3 APPL2 AQP12A ARGFX ARHGAP11B ARHGAP19 ARID3A ARID4A ART3 ASAH2B ASB15 ASB16 ASB17 ASB4 ASB8 ASGR2 ASPSCR1 ASTE1 ASTL ATP12A ATP13A5 ATP2C2 ATP4A ATRN ATXN2 BCL2L14 BCO1 BDKRB1 BDKRB2 BDNF BICDL2 BLM BLVRB BLZF1 BMAL2 BNIP5 BPHL BPIFB3 BPIFB4 BRD8 BRICD5 BROX BTN2A1 BTN2A2 BTN3A3 BTNL9 C10orf53 C10orf90 C12orf56 C16orf86 C1QTNF8 C1QTNF9B C1orf116 C1orf167 C1orf185 C1orf94 C2CD4B C3orf52 C4orf50 C5AR2 C6orf118 C6orf132 C9orf50 CAPN11 CAPN12 CAPN14 CARD18 CARD6 CARD8 CC2D2B CCDC110 CCDC125 CCDC13 CCDC138 CCDC141 CCDC148 CCDC150 CCDC154 CCDC17 CCDC171 CCDC18 CCDC183 CCDC191 CCDC27 CCDC39 CCDC60 CCDC66 CCDC7 CCDC78 CCDC87 CCDC89 CCER1 CCR5 CCS CCT6B CD180 CD209 CD33 CD36 CD5 CD5L CD82 CDC20B CDC42EP5 CDC50B CDH26 CDHR5 CDK11A CDK12 CDKL4 CEACAM19 CEACAM21 CEACAM4 CEACAM7 CENPF CENPQ CEP57L1 CEP72 CEP78 CEP85L CES4A CFAP184 CFAP43 CFAP46 CFAP54 CFAP69 CFAP92 CFAP95 CFAP96 CFHR1 CFHR3 CFHR5 CHD1L CHGA CHPF2 CIB3 CIB4 CIBAR2 CIDEB CILK1 CILP CIMAP2 CIMIP2A CIROZ CKMT1A CLCA2 CLCN1 CLCNKB CLDN20 CLDND2 CLEC11A CLEC18A CLEC18B CLEC4D CLEC4F CLEC4M CLIP1 CLK3 CLN5 CLUL1 CMSS1 CMTM1 CMYA5 CNKSR1 CNMD CNTF CNTN1 CNTNAP3B CNTRL CNTROB COCH COL15A1 COL1A2 COL5A3 COL6A5 COL6A6 COL7A1 COQ10A COQ2 CORO7 CPVL CR1L CRIP2 CRYZ CSGALNACT1 CSNK1A1L CSNK2A3 CST4 CST7 CST9L CTSE CTSW CUBN CUL9 CWH43 CXCL8 CYP1A1 CYP2F1 CYP39A1 CYP3A5 CZIB DBF4B DBX2 DCDC2B DCHS2 DCLRE1A DDX27 DDX49 DDX52 DDX60 DDX60L DEFA4 DEFB108B DEFB113 DENND10 DENND1C DFFB DHRS1 DHRS12 DIPK1B DMBT1 DNAAF3 DNAH10 DNAH12 DNAH14 DNAH7 DNAH9 DNAI7 DNASE2B DNHD1 DOCK1 DOCK6 DPYSL4 DRC8 DRD5 DSC3 DSPP DTD2 DTHD1 DUOXA2 DYNLT4 DYRK4 DZANK1 EBNA1BP2 ECM1 ECT2L EEF2KMT EFCAB12 EFCAB13 EFCAB3 EFCAB5 EFCAB6 EFR3A EHHADH EIF4EBP3 ELOA2 ELOVL3 ELSPBP1 EMC9 ENKD1 EOGT EP400 EPHA1 EPX EPYC ERAP1 ERAP2 ERICH3 ERMN ERN2 ERV3-1 ERVMER34-1 ESD ESPNL EXOC3L1 EXOG EXPH5 FAM111A FAM131C FAM151A FAM186A FAM186B FAM209B FAM227B FAM25A FAM47E-STBD1 FAM53A FAM81B FANK1 FASTKD1 FBF1 FBN3 FBRSL1 FBXL13 FBXO40 FCAMR FCAR FCGBP FCGR2A FCRL6 FCSK FER1L6 FGFBP2 FGGY FIBCD1 FKBP11 FKBP7 FLG FLG2 FMN2 FMNL2 FN3KRP FNDC1 FPGS FPGT-TNNI3K FREM3 FRK FRMD1 FRMPD2 FRRS1 FSD2 FUCA2 FUT6 GADL1 GARIN4 GARIN6 GBP4 GCFC2 GDNF GEN1 GH2 GHDC GJB4 GJB7 GJC3 GJD4 GK2 GLB1L2 GLIPR1L2 GNAT3 GNRH2 GOLGA6D GOLGA6L6 GOLGA8M GOLGA8T GPHN GPHRB GPR142 GPR151 GPR39 GPR84 GPRIN3 GRIN3B GRK1 GRK4 GRK7 GRM6 GSDMA GSDMC GSTA3 GSTM4 GSTP1 GXYLT2 GZMM H2AC13 H3C13 H4C2 H4C8 HAO2 HBA2 HBQ1 HCAR3 HELQ HELZ2 HEPHL1 HHATL HHIPL1 HID1 HJV HK3 HKDC1 HLA-DPA1 HLA-DQA2 HLA-DQB1 HLA-DRB5 HMCN2 HPSE HRC HRCT1 HRK HRNR HS1BP3 HS3ST6 HSD17B1 HSDL2 HSPA1L HSPA6 HSPG2 HTR1F HTR3C HTT HYI HYKK IDE IDO2 IFI30 IFI44L IFIT5 IFNA17 IFNK IGFN1 IGSF10 IGSF22 IL16 IL17B IL17F IL17RC IL20 IL33 IL36B IL36R INCA1 INSL6 IQCN IQSEC3 IRF2BPL IRF3 ITIH1 ITPRID1 IVL JAK1 KBTBD12 KCNAB3 KCNMB3 KCNN3 KDELR3 KDM2B KIAA1549L KIAA1586 KIAA1671 KIF14 KIF17 KIF25 KIF4B KIR2DL1 KIR2DL3 KIR3DL1 KLC3 KLHL17 KLHL25 KLHL33 KLK10 KLK14 KLRC2 KLRK1 KMO KPRP KRT10 KRT20 KRT3 KRT33A KRT36 KRT4 KRT75 KRT76 KRT77 KRT83 KRTAP2-3 KRTAP4-5 KRTAP5-1 KRTAP5-4 KRTAP5-6 L1TD1 L3HYPDH LACRT LACTBL1 LAD1 LAIR2 LANCL1 LARGE2 LCN10 LCN12 LCN6 LDAH LENG9 LETM2 LGALS12 LGALS3BP LGALS9B LGALS9C LILRB2 LIPH LIPM LMNTD1 LMNTD2 LOXL4 LPA LPIN1 LRIG2 LRRC14B LRRC43 LRRC63 LRRC69 LRRC9 LRRK1 LRTM1 LTB4R2 LTC4S LTN1 LURAP1 LVRN LY9 MAB21L3 MACC1 MACROD1 MAMDC4 MAML2 MAP3K6 MAPK8IP3 MAPT MAS1L MASP2 MATK MBIP MCC MCM9 MCOLN3 MEDAG MEGF6 MELK MEOX2 MEST METTL24 METTL25B METTL27 METTL2B MFSD2B MFSD6L MGAT4B MGST1 MIA2 MICAL2 MICALL2 MICB MIER3 MINK1 MIPOL1 MMRN1 MNDA MNS1 MOCOS MPND MREG MRGPRG MRNIP MRO MROH2A MROH2B MROH7 MROH8 MS4A12 MS4A15 MS4A18 MS4A2 MSH3 MSLN MSS51 MST1 MT1F MTERF1 MTERF2 MTMR11 MUC17 MUC19 MUC22 MUC4 MUC6 MUTYH MYBPH MYH1 MYH13 MYH15 MYLK2 MYO15A MYO19 MYO1H MYO7B MYOC MYOF MZB1 MZF1 NABP1 NACA2 NAIP NAXD NBEAL1 NBPF11 NBPF14 NBPF3 NBPF9 NCOA3 NCOR1 NDUFC1 NDUFS1 NEK10 NEK3 NEK5 NEU2 NEU3 NEURL2 NEXN NFKBIE NHERF1 NID1 NIPSNAP3A NIPSNAP3B NLRP13 NLRP4 NLRP8 NLRP9 NLRX1 NME8 NOC4L NOP16 NOTCH4 NOXA1 NOXO1 NPIPA1 NPPA NR3C1 NRG4 NSL1 NT5DC3 NUDT1 NUDT13 NUDT17 NUDT6 NUDT7 NUDT8 NUMB NUTM2F NWD1 NXPE4 OARD1 OAS3 OBSCN ODF4 OGG1 OOSP1 OPA3 OPN1SW OPRM1 OPRPN OR10AD1 OR10G2 OR10G9 OR10S1 OR13C8 OR14C36 OR14K1 OR1D5 OR1J1 OR1J4 OR1L3 OR2A25 OR2AP1 OR2C1 OR2G6 OR2H1 OR2M7 OR2T10 OR2T11 OR2T2 OR2T35 OR4F15 OR4N4 OR4S2 OR51B2 OR51B6 OR51G1 OR51T1 OR52A1 OR52B2 OR52L1 OR52N4 OR52N5 OR5A2 OR5AU1 OR5B3 OR5K2 OR5W2 OR6A2 OR6C6 OR6C65 OR6C68 OR6C70 OR6C75 OR6K2 OR6M1 OR6V1 OR7D2 OR7G3 OR8B4 OR8B8 OR8K3 OR9K2 ORAI1 OTOG OTOGL OVCH2 P2RX5 PAAF1 PADI2 PAPLN PARP3 PARP4 PARPBP PASK PCDHA1 PCDHA10 PCDHA11 PCDHA5 PCDHA8 PCDHA9 PCDHAC1 PCDHB11 PCDHB7 PCDHGA10 PCDHGA12 PCDHGA7 PCDHGA8 PCDHGB6 PCK2 PDCD1LG2 PDE11A PDE1A PDE4C PDE6B PDHA2 PDIA2 PDYN PDZD2 PEAK3 PFKP PGA5 PGBDF PGK2 PGLYRP2 PGLYRP4 PGM1 PHACTR4 PHKG1 PHLDB3 PHRF1 PI4K2B PIF1 PITRM1 PIWIL3 PIWIL4 PKD1L1 PKD2 PKD2L1 PKHD1L1 PKP3 PKP4 PLA2G4C PLA2G4D PLA2G4F PLA2G7 PLAAT1 PLD4 PLEKHG1 PLEKHG4 PLEKHG6 PLEKHG7 PLEKHN1 PLIN4 PLK5 PMEL PNPLA1 PNPLA2 PNPLA7 PODN POGLUT3 POLK POLN POLQ POP4 POTEF POTEJ PPAN PPEF2 PPIL2 PPL PPM1J PPP1R14D PPP1R1C PPP1R36 PPY PRAMEF1 PRAMEF11 PRAMEF12 PRAMEF2 PRB1 PRB2 PRB4 PRDM7 PRKAG1 PRLH PROB1 PROM2 PRPS1L1 PRR29 PRSS12 PRSS33 PRSS50 PRUNE1 PRUNE2 PRXL2A PSG1 PSG4 PSG6 PSG8 PSG9 PSMB11 PSMC6 PTCHD3 PTPN22 PTPRH PTPRN2 PXMP2 PZP QRFPR RAB21 RABEPK RAD52 RAD54L RALB RASSF1 RBKS RBM26 RBM43 RBP5 RBPJL RDH16 RECQL REG3G RETREG3 RFC1 RFESD RFPL2 RGL3 RGPD3 RGSL1 RHBDD1 RHBG RHD RILP RIPK3 RNASE9 RNASEL RNF148 RNF207 RNF224 RNLS RPH3AL RPS6KL1 RPTN RSAD1 RSAD2 RSRP1 RTN2 RTP1 RTP4 RXFP1 RYR1 S1PR3 SAA1 SAP18 SARM1 SASS6 SATB1 SAXO5 SCAND3 SCGB1D1 SCGB3A2 SCN7A SCNN1A SCNN1D SCUBE2 SDCBP2 SDHAF4 SDSL SEC14L5 SEC16B SELENOV SELP SERGEF SERPINB10 SERPINB11 SERPINB3 SETMAR SFXN3 SFXN5 SGPP1 SH2D4A SH3TC1 SH3YL1 SHISAL2A SIGLEC1 SIGLEC11 SIGLEC14 SIGLEC5 SIGLEC7 SIGLEC9 SIGLECL1 SIRPB2 SIRT3 SKOR1 SLA2 SLC10A1 SLC13A1 SLC16A11 SLC17A4 SLC17A9 SLC22A1 SLC22A12 SLC22A14 SLC22A16 SLC22A25 SLC24A5 SLC25A52 SLC29A3 SLC2A11 SLC34A3 SLC35D2 SLC35E3 SLC36A4 SLC39A5 SLC46A3 SLC49A3 SLC5A9 SLC60A2 SLC67A2 SLC6A18 SLC8A3 SLC9B1 SLCO1B3 SLFN13 SLX4 SLX4IP SMIM22 SNX18 SNX32 SOAT1 SOAT2 SPAG5 SPAM1 SPATA19 SPATA25 SPATA31A6 SPATA31E1 SPATA31G1 SPATA4 SPATA45 SPEM2 SPG7 SPHK1 SPINK5 SPNS3 SPSB4 SPTBN5 SPZ1 SRARP SRPRB SSH3 SSMEM1 ST6GALNAC2 ST6GALNAC6 ST7L STAP2 STPG1 STX10 STX19 SUCLG2 SUCO SUGCT SULT1A2 SULT1C4 SUMF2 SUN3 SVOPL SWSAP1 SYCE1L SYNE4 SYNPO2L SYTL3 TAAR2 TAAR8 TAC4 TACC2 TARBP1 TAS1R1 TAS1R3 TAS2R38 TAS2R43 TAS2R46 TAS2R7 TATDN3 TBC1D2 TBP TC2N TCHHL1 TDRD6 TEKT3 TEKTIP1 TEP1 TEPSIN TERF1 TEX38 TGFBR3 TGIF1 TGM4 TGM6 THAP10 THEM5 TICRR TIGD4 TIGD6 TIMP4 TLCD2 TLL2 TLR1 TLR10 TLR5 TMC2 TMC3 TMC6 TMEM14B TMEM150B TMEM171 TMEM175 TMEM179B TMEM223 TMEM230 TMEM26 TMEM267 TMEM273 TMEM44 TMEM52 TMEM59L TMEM86B TMPO TMPRSS13 TMPRSS6 TMPRSS7 TPSG1 TRAF5 TRANK1 TRAT1 TRDN TREH TRIM16 TRIM38 TRIM40 TRIM45 TRIM48 TRIM49B TRIM50 TRIM59 TRIM60 TRIM64C TRIM7 TRMT10B TRPM4 TSLIG3C TSNAXIP1 TSPAN17 TSPAN33 TSPEAR TSPO2 TSSK1B TTC16 TTC23 TTC24 TTC34 TTLL10 TTLL13 TTLL2 TTLL3 TTLL6 TTN TVP23A TVP23C TXNDC2 TYSND1 UACA UBA7 UEVLD UGT1A10 UGT1A5 UGT1A6 UGT2B28 UGT3A1 ULBP3 ULK4 UMODL1 UNC5B UNC93A UPK2 UPP1 UPP2 USP29 USP44 USP45 USP50 USP6 VAT1 VAT1L VEGFB VIT VSIG10L VWA3A VWA3B VWDE WDR27 WDR53 WDR87 WDR93 WFDC3 WRNIP1 XCR1 XIRP1 XIRP2 XRRA1 YBEY YIPF1 YME1L1 ZAN ZBED5 ZBED6 ZBED8L ZC3H12C ZCWPW1 ZDHHC11B ZFHX3 ZFR2 ZGRF1 ZNF101 ZNF106 ZNF117 ZNF14 ZNF154 ZNF155 ZNF180 ZNF19 ZNF208 ZNF225 ZNF226 ZNF229 ZNF25 ZNF254 ZNF257 ZNF30 ZNF333 ZNF33B ZNF343 ZNF347 ZNF384 ZNF396 ZNF431 ZNF433 ZNF439 ZNF440 ZNF443 ZNF470 ZNF479 ZNF486 ZNF487 ZNF506 ZNF510 ZNF528 ZNF550 ZNF563 ZNF585A ZNF587 ZNF594 ZNF600 ZNF611 ZNF648 ZNF678 ZNF721 ZNF730 ZNF732 ZNF737 ZNF738 ZNF749 ZNF765 ZNF772 ZNF776 ZNF780B ZNF805 ZNF841 ZNF844 ZNF845 ZNF860 ZNF92 ZNF99 ZP4 ZRANB3 ZSCAN16 ZSCAN31
Column: NIHMS857566-supplement-Suppl__Table_1.xlsx-Supplementary_Table_1-Gene

Genes (13): A3GALT2 APOC3 CIB3 CYP2F1 FAM151A KRTAP5-4 OR6C75 PHLDB3 PIF1 PLA2G7 TREH UBA7 USP45
Column: NIHMS857566-supplement-Other_Suppl__Tables_.docx-2-Gene
Caption: of knockout participants for each gene, and the specific pLoF mutation(s) are provided in **Supplementary Table 1**

Genes (5): A3GALT2 CST9L KRTAP5-4 NHERF1 SLC60A2
Column: NIHMS857566-supplement-Other_Suppl__Tables_.docx-4-Gene
Caption: of knockout participants for each gene, and the specific pLoF mutation(s) are provided in **Supplementary Table 1**

Genes (94): ADRA2B AFF3 APPL2 ARID3A ARID4A ATRN ATXN2 BDKRB2 BDNF BLM CDK12 CHGA CLIP1 CLK3 CNTF CNTN1 COL1A2 COL5A3 COL7A1 CPVL CUBN CUL9 DMBT1 DOCK1 DSC3 EP400 FLG FMN2 FMNL2 GDNF GOLGA8M GPHN HBA2 HSPG2 HTT IQSEC3 IRF2BPL JAK1 KDM2B KIF14 KRT10 KRT4 LGALS9C LPIN1 LTN1 MAML2 MAPK8IP3 MBIP MCM9 MCOLN3 MEOX2 MEST MIER3 MINK1 MTERF1 MYH15 NCOA3 NCOR1 NHERF1 NR3C1 NUMB ORAI1 PDZD2 PHACTR4 PHRF1 PKD1L1 PKD2 POP4 PSMC6 RAD54L RBM26 RFC1 RGPD3 RILP RYR1 SATB1 SCNN1A SLX4 SPINK5 SUCO TBP TEP1 TERF1 TGFBR3 TGIF1 TMPRSS6 TTN UNC5B UPK2 XIRP2 YME1L1 ZC3H12C ZFHX3 ZNF384
Column: NIHMS857566-supplement-Other_Suppl__Tables_.docx-7-Gene
Caption: of knockout participants for each gene, and the specific pLoF mutation(s) are provided in **Supplementary Table 1**

Genes (85): ADAM11 ADGRB1 APOBR ARGFX ATP11A ATXN2 BLTP1 CACNA1A CDCP2 CEP170 CLPP CORO1C COXFA4L3 CRPPA CTTNBP2NL DGKQ DNAH14 DSPP DUSP5 DZANK1 ECD ETFBKMT FRYL GALNT6 GALNT9 GPATCH1 GTF2IRD2 HABP4 HCK HDGFL2 HIP1 HLA-A HLA-DPA1 HMX3 HRCT1 IRF2BPL KRT1 KRTAP9-6 LAMP1 MADCAM1 MAGEF1 MAML3 MEF2A MEF2B MESP2 MICAL1 MMD2 MUC19 NALF1 NOMO3 NTSR2 PDIA2 PLCL1 PLEKHG5 POLR2A POP4 PRKD3 PTX4 RAI1 RBM23 RBPMS RELCH RTN4 SCAPER SEMA6B SKOR1 SLC25A36 SLC27A3 SNX27 SRGAP1 STOX2 STPG3 STT3A TARS1 TBK1 TGIF1 THAP2 TIMELESS TMPRSS13 TRIM64B VWDE WDR73 YBX1 YLPM1 ZNF195
Column: NIHMS857566-supplement-Other_Suppl__Tables_.docx-8-Gene
Caption: of knockout participants for each gene, and the specific pLoF mutation(s) are provided in **Supplementary Table 1**

Paper: PMC5600291
